Paper: PMC13617944
Source: Rummagene, which extracts columns of genes from supplementary tables. Genes are given as human symbols even where the study used another organism, and not in the table's order.

Column: v1.xml-Table_1-Name
Genes (10): CRY2, PER3, BMAL2, RORC, BMAL1, PER2, TIMELESS, PER1, NPAS2, HLF
